Paper: PMC12561620
Source: Rummagene, which extracts columns of genes from supplementary tables. Genes are given as human symbols even where the study used another organism, and not in the table's order.

Column: bioengineering-12-01075.nxml-Table_1-Gene_Name
Genes (7): ACAN, B2M, COL10A1, COL2A1, RPL4, RUNX2, SOX9
